Paper: PMC8348863
Source: Rummagene, which extracts columns of genes from supplementary tables. Genes are given as human symbols even where the study used another organism, and not in the table's order.

Column: 12864_2021_7899_MOESM1_ESM.docx-2-Gene_symbol
Caption: leopard and 896.7 M for Sumatran tiger. Overall sequencing performance is summarised in Table **S1**  Additional file 1: Table S1. Sequencing and alignment performance for all individual samples and species pools. Cheetah_pool, tiger_pool and snowleopard_pool refer to species pools consisting of 4 multiplexed individuals each. Figure S1. Mapped and total reads across WGS samples and pools. Total number of mapped reads (black) includes singletons and pairs. Number of paired reads mapped indicated by the grey line. Tiger_zoo, snowleopard_zoo and cheetah_zoo refer to multiplexed pool samples. Figure S2. Plots of genome coverage for each sample .bam file aligned to the felCat9 reference assembly for a. cheetah, b. Sumatran tiger and c. snow leopard cohorts. On each panel, the key indicates coloured line of each sample and their sequencing depth in brackets. Table S2. Functional annotation of all fixed and within-species SNPs for each species. Table S3a. Top 20 gene ontology terms (GOterms) enriched for species-specific SNV within cheetahs. P-values were adjusted for multiple testing using Benjamini-Hochberg false discovery rate. Table S3b. Top 20 gene ontology terms (GOterms) enriched for species specific SNVs within Sumatran tigers. P-values were adjusted for multiple testing using Benjamini-Hochberg false discovery rate. Table S4. Genes under positive selection identified as those displaying elevated πNπSratios across all three species. Table S5a. Top 20 gene ontology terms (GOterms) enriched across fixed SNVs in snow leopards. P-values were adjusted for multiple testing using Benjamini-Hochberg FDR (false discovery rate). Table S5b. Top 20 gene ontology terms (GOterms) enriched across fixed SNVs in Sumatran tigers. P-values were adjusted for multiple testing using Benjamini-Hochberg FDR (false discovery rate). Table S6. Multi-species alignment of LCORL (ENSFCAG00000029474) revealed Panthera-specific conservation of six missense variants. Cheetah, snow leopard and Sumatran tiger refer to samples aligned to the domestic cat (felCat9) reference assembly. Protein positions are reported relative to the Ensembl transcript ENSFCAT00000081895.1. Table S7. Protocadherin genes containing fixed non-synonymous SNVs common to all big cat species relative to the domestic cat (felCat9) reference assembly. Table S8. Genes containing deleterious SNVs implicated in heritable conditions affecting big cats grouped by species. Figure S3a. Gene ontology annotation of clinically significant GOterms in cheetahs. Deleterious variants were observed in 201 genes included in custom list of GO terms relevant to known heritable conditions, immune and reproductive function. These genes were annotated for terms relevant to reproductive and immune function. Network interaction graph produced by GOnet (https://tools.dice-database.org/GOnet/). Figure S3b. Gene ontology annotation of clinically significant GOterms in Sumatran tigers. Deleterious variants were observed in 44 genes in [...]
Genes (35): ADGRG6 ANO7 AP3S1 ATR BTBD16 C2CD3 CCDC136 CKAP2 CTTN DNAH2 DNAH6 EPHX1 FCRL4 FLT4 GTSE1 HMCN2 LRRC66 MAST4 MIIP MROH8 MS4A7 NECAB2 OAS3 PBXIP1 PLK5 PRR14L RAB11FIP1 RAB44 RBKS SDK1 SGCG SORCS2 SYTL2 TLR3 XIRP1

Column: 12864_2021_7899_MOESM1_ESM.docx-6-Gene
Genes (7): PCDHAC2 PCDHB1 PCDHB13 PCDHB4 PCDHB5 PCDHGA6 PCDHGB1

Column: 12864_2021_7899_MOESM1_ESM.docx-7-Sumatran_tiger
Genes (52): ABL1 ACAN ADAM20 ADAM29 ADAR ADCY10 ADGRF4 ADGRF5 AHI1 ALMS1 AMER1 AMH APOB AR ARID4B ASXL2 ATAD5 ATP2B4 ATP8B3 ATR AURKA BARD1 BRCA1 BTBD18 C2CD3 C5 C6 C8A CALR3 CCNYL1 CCP110 CCT3 CEP19 CPAP KIF20B LAMB1 NODAL NUP210L OFD1 OR7C1 OVOL1 PALLD PANX1 PAQR7 PAX8 PCDH15 PCDH8 PCDHGA4 PHGDH PHLDB1 PLEKHA1 PLK4

Column: 12864_2021_7899_MOESM1_ESM.docx-7-
Genes (48): CABYR CACNA1S CAPN2 CAST CC2D2A CCDC33 CCDC39 CCDC42 CCDC62 CCN1 CD19 CD1B CDH23 CDK16 CENPU CEP290 CEP350 CEP72 CFAP44 CFAP69 CLEC4G CLEC7A CLOCK CNTRL COMT CP DDIAS DNAH7 DRD5 DYNC2H1 ENO1 FHDC1 IFT38 PRSS55 RAD21L1 RBBP6 RECK RIPK3 ROPN1L RPGRIP1L RTN4 SAXO1 SCUBE2 SERPINA5 SERPINH1 SHBG SIK3 SIRT2

Column: 12864_2021_7899_MOESM1_ESM.docx-7-1
Genes (48): AFG2A CPLANE1 CR2 CRTAP CST11 CTSH CUL3 DDO DLC1 DNAAF1 DNAH1 DNAH2 DNAH8 DNAJA1 DNALI1 DRC7 DUOX2 DYNC2H1 EFCAB9 EHMT2 EPO ERBIN FABP9 FCRL6 FDPS GALNTL5 GAPDH GCNT3 HAUS3 HAUS6 HOMER2 IL2RA LRGUK LRRK2 SPATA6 SPEF2 SPMIP8 SPTBN4 SRD5A2 STPG4 SUSD4 SYNE1 TACR2 TBC1D21 TCOF1 TDRD1 TEKT4 TESMIN

Column: 12864_2021_7899_MOESM1_ESM.docx-7-2
Genes (48): CFAP251 DRC9 FETUB FGF18 FLT1 FRAS1 FREM1 FREM2 GALNTL5 GGN GINS4 GPR31 H1-6 HERPUD2 HMX2 HSP90AA1 HSPA8 HSPG2 HTR2B IFT140 IFT54 IL4R INVS KDM6A KIAA1217 KLHL12 MAST2 MGAT4D MROH2B MSH6 MT-ND4 NSRP1 PAQR5 PCDH15 PCM1 TPPP2 TRPC6 TTC21A TTK TUT7 USP9X USPL1 UTP25 WDR38 WNK1 ZAN ZEB2 ZFPM1

Column: 12864_2021_7899_MOESM1_ESM.docx-7-3
Genes (46): KLRK1 KNL1 KRT9 LAMA3 LRGUK LRIG3 LRP1B LRP2 LRRK2 LUM MAP7 MASTL MATN3 MBTPS2 MEIKIN MMP13 MORC1 MROH2B MVK MYCBPAP MYO3B NAGLU NBN NCAPG2 NES PHACTR4 PLPP4 POU5F1 PRDX3 PRKDC SLC26A3 SLC38A10 SLC9B2 SOS1 SPACA1 SPAG6 SPATA7 SPEF2 TET1 TEX14 TEX15 TLR8 TMF1 TP53BP1 ZFX ZP2

Column: 12864_2021_7899_MOESM1_ESM.docx-9-Gene_symbol
Genes (12): ACSL4 HNF4G IGF1 IGF1R IGFBP2 IGSF1 IRS4 LCORL R3HDM1 SMAD2 STC2 ZNF608
